Paper: PMC11063936
Gene lists read by software from the paper's tables and supplementary files (Rummagene). Names were converted to human gene symbols, whatever the organism studied; row order is not kept.

Column: jciinsight-9-166611-s218.pdf-0-PCNA
Genes (8): C3AR1, CSF1, FUT1, IRAK2, MCM5, POLD1, RFC3, TNFRSF9

Column: jciinsight-9-166611-s218.pdf-0-SNRPD3TGFβ_Signaling_Genes_POLR2F
Genes (10): H4C4, IL15RA, IL4R, MAP3K8, MSH2, PARP1, POLR2F, RAD9A, SNRPE, TFAM

Column: jciinsight-9-166611-s218.pdf-0-COL6A1
Genes (14): COL3A1, COL5A1, COL6A3, COL7A1, EGFR, FBN1, ITGA1, ITGA2, ITGA8, ITGAV, KLF6, LAMA3, PRKCA, VEGFA

Column: jciinsight-9-166611-s218.pdf-1-C5AR1
Genes (7): CCL5, CD70, IL15, IL15RA, IL4R, IRF1, TNFSF10

Column: jciinsight-9-166611-s218.pdf-1-Unnamed_0
Genes (5): IFNGR1, IRF1, JUN, STAT3, TGFB1

Column: jciinsight-9-166611-s218.pdf-38-Name_1
Genes (5): CREB1, IRF2, JUN, SP1, SPI1

Column: jciinsight-9-166611-s220.xlsx-Table_S1_2-Unnamed_1
Genes (124): AHDC1, ALKBH2, ALX4, ARID1A, ARID1B, BARX2, BAZ2A, BAZ2B, BRD1, BRD3, BRD4, BRPF3, CBX3, CBX7, CBX8, CDK2, CECR2, CREBBP, CUX2, DNMT3B, DOT1L, EID1, ELP3, EN1, EP300, EP400, EZH1, GAPDH, H1-5, H2AC11, H2AC12, H2AC14, H2AC15, H2AC21, H2AC25, H2AC4, H2AX, H2AZ1, H2BC11, H2BC13, H2BC17, H2BC3, H3C1, H3C10, H3C13, H3C2, H3C3, H4C2, H4C3, H4C4, HCFC1, HDAC4, HDAC7, HDAC9, HOPX, HOXB7, HOXD8, HPRT1, IRX2, IRX5, KAT6B, KDM2A, KDM4B, KDM4C, KDM6B, L3MBTL1, MACROH2A2, MBD5, MBIP, MEIS1, MEIS2, MEOX1, MEOX2, MGMT, MLLT6, MORF4L2, NNMT, OGA, PBX1, PGK1, PHB1, PHF2, PHF21A, PHF23, PHF5A, PHF8, POU2F2, POU2F3, POU3F1, PRDM1, PRMT1, PROX1, RAI1, RING1, RUVBL2, SATB1, SETD1A, SETD2, SETD5, SHPRH, SMARCA2, SMARCA4, SMARCC2, SMYD2, SMYD5, SRCAP, TAF12, TAF3, TAF9, TCF20, TET1, TET2, TFB2M, TGIF1, TP53, TP63, TP73, TUBB, UBE2N, YEATS4, ZBTB7A, ZHX2, ZHX3, ZMYND8

Column: jciinsight-9-166611-s221.xlsx-Table_S2_4-Table_S2_4
Genes (168): AHDC1, ALKBH2, ALX4, AQP3, ARG1, ARID1A, ARID1B, BAP1, BARX2, BAZ2A, BAZ2B, BMI1, BRD1, BRD3, BRD4, BRPF3, BTG1, CBX3, CBX7, CBX8, CD200, CD276, CD40, CD48, CD70, CD80, CD86, CDK2, CEACAM1, CECR2, CLCA2, CRABP2, CREBBP, CST6, CUX2, CXCL14, DCT, DNMT3B, DOT1L, DSC1, EID1, EIF1B, ELP3, EN1, EP300, EP400, EZH1, GAPDH, GJA1, H1-5, H2AC11, H2AC12, H2AC14, H2AC21, H2AC25, H2AC4, H2AC6, H2AX, H2AZ1, H2BC11, H2BC13, H2BC17, H2BC3, H2BC5, H3C1, H3C10, H3C13, H3C2, H3C3, H4C2, H4C3, H4C4, H4C9, HCFC1, HDAC4, HDAC7, HDAC9, HOPX, HOXB7, HOXD8, HPRT1, ID2, IRX2, IRX5, KAT6B, KDM2A, KDM4B, KDM4C, KDM6B, KRT14, KRT6B, L3MBTL1, LGALS9, LTA4H, MACROH2A2, MBD5, MBIP, MEIS1, MEIS2, MEOX1, MEOX2, MGMT, MGP, MITF, MLANA, MLLT6, MORF4L2, NNMT, OGA, PBX1, PGK1, PHB1, PHF2, PHF21A, PHF23, PHF5A, PHF8, POU2F2, POU2F3, POU3F1, PPL, PRDM1, PRMT1, PROX1, RAI1, RBM23, RING1, ROBO1, RUVBL2, S100A8, S100A9, SAP130, SATB1, SETD1A, SETD2, SETD5, SHPRH, SMARCA2, SMARCA4, SMARCC2, SMYD2, SMYD5, SPP1, SPRR1B, SRCAP, TACSTD2, TAF12, TAF3, TAF9, TCF20, TET1, TET2, TFB2M, TGIF1, TP53, TP63, TP73, TRIM29, TUBB, TYR, TYRP1, UBE2N, VTCN1, YEATS4, ZBTB7A, ZHX2, ZHX3, ZMYND8

Column: jciinsight-9-166611-s221.xlsx-Table_S2_5-Table_S2_5
Genes (121): AHDC1, ALKBH2, ALX4, ARID1A, ARID1B, BARX2, BAZ2A, BAZ2B, BMI1, BRD1, BRD3, BRD4, BRPF3, CBX3, CBX7, CBX8, CDK2, CECR2, CREBBP, CUX2, DNMT3B, DOT1L, EID1, ELP3, EN1, EP300, EP400, EZH1, H1-5, H2AC11, H2AC12, H2AC14, H2AC15, H2AC21, H2AC25, H2AC4, H2AC6, H2AX, H2AZ1, H2BC11, H2BC13, H2BC17, H2BC3, H2BC5, H3C1, H3C10, H3C13, H3C2, H3C3, H4C2, H4C3, H4C4, H4C9, HCFC1, HDAC4, HDAC7, HDAC9, HOPX, HOXB7, HOXD8, IRX2, IRX5, KAT6B, KDM2A, KDM4B, KDM4C, KDM6B, L3MBTL1, MACROH2A2, MBD5, MBIP, MEIS1, MEIS2, MEOX1, MEOX2, MGMT, MLLT6, MORF4L2, NNMT, OGA, PBX1, PHB1, PHF2, PHF21A, PHF23, PHF5A, PHF8, POU2F2, POU2F3, POU3F1, PRDM1, PRMT1, PROX1, RAI1, RING1, RUVBL2, SATB1, SETD1A, SETD2, SETD5, SHPRH, SMARCA2, SMARCA4, SMARCC2, SMYD2, SMYD5, SRCAP, TAF12, TAF3, TAF9, TCF20, TET1, TET2, TFB2M, TGIF1, UBE2N, YEATS4, ZBTB7A, ZHX2, ZHX3, ZMYND8

Column: jciinsight-9-166611-s221.xlsx-Table_S2_6-Table_S2_6; jciinsight-9-166611-s221.xlsx-Table_S2_7-Table_S2_7
Genes (117): AHDC1, ALKBH2, ALX4, ARID1A, ARID1B, BARX2, BAZ2A, BAZ2B, BRD1, BRD3, BRD4, BRPF3, CBX3, CBX7, CBX8, CDK2, CECR2, CREBBP, CUX2, DNMT3B, DOT1L, EID1, ELP3, EN1, EP300, EP400, EZH1, H1-5, H2AC11, H2AC12, H2AC14, H2AC15, H2AC21, H2AC25, H2AC4, H2AX, H2AZ1, H2BC11, H2BC13, H2BC17, H2BC3, H3C1, H3C10, H3C13, H3C2, H3C3, H4C2, H4C3, H4C4, HCFC1, HDAC4, HDAC7, HDAC9, HOPX, HOXB7, HOXD8, IRX2, IRX5, KAT6B, KDM2A, KDM4B, KDM4C, KDM6B, L3MBTL1, MACROH2A2, MBD5, MBIP, MEIS1, MEIS2, MEOX1, MEOX2, MGMT, MLLT6, MORF4L2, NNMT, OGA, PBX1, PHB1, PHF2, PHF21A, PHF23, PHF5A, PHF8, POU2F2, POU2F3, POU3F1, PRDM1, PRMT1, PROX1, RAI1, RING1, RUVBL2, SATB1, SETD1A, SETD2, SETD5, SHPRH, SMARCA2, SMARCA4, SMARCC2, SMYD2, SMYD5, SRCAP, TAF12, TAF3, TAF9, TCF20, TET1, TET2, TFB2M, TGIF1, UBE2N, YEATS4, ZBTB7A, ZHX2, ZHX3, ZMYND8

Column: jciinsight-9-166611-s222.xlsx-Table_S3_3-Table_S3_3_Super-enhancer_Epgn3
Genes (291): ABCA3, ABCC1, ABCC3, ABCC6, ABI3BP, ABITRAM, ABLIM3, ACBD4, ACVR1, ACVR1C, ADAM28, ADAMTS19, ADK, AIM2, AKIP1, AKR1C1, AKR1C2, AKR1C3, ALS2, AMPD3, ANKFN1, ANXA7, AOPEP, AQP1, ARFGEF1, ARHGAP18, ARHGAP27, ARHGDIB, ARHGEF2, ARMC1, ARMC7, ARSI, ARTN, B4GALNT2, BDNF, BMERB1, BRICD5, BZW1, C16orf95, C17orf67, CA5B, CACNA1C, CACNA1G, CAMK2G, CAMLG, CAPZB, CATSPER3, CCDC24, CCDC69, CDAN1, CDH13, CDK15, CDR2L, CEP152, CEP19, CEP20, CEP41, CFLAR, CHAC1, CHMP7, CHP1, CLIC5, CMSS1, CNTNAP2, COL1A1, COL8A1, COLEC12, COPS5, CPA4, CPA5, CRABP2, CSF1R, CSNK1A1, CYTIP, DCAKD, DCBLD2, DCP1B, DCTN4, DLG1, DLX3, DPYD, DTWD1, ECI1, EHD4, EID1, ELOVL1, EME2, ENPP4, ENTPD4, EPHB6, ERG, ERMAP, ERMN, ETS2, EXD2, F2R, F2RL1, FAHD1, FAM117B, FAM131B, FAM227B, FANCC, FBN1, FBN2, FGF7, FHL3, FILIP1L, FJX1, FMNL1, FOXC2, FOXF1, FOXL1, FRRS1L, FYTTD1, FZD2, GALK2, GALNT16, GALNT5, GANC, GFER, GLRB, GPR35, GPX3, GRN, GRPEL2, GSE1, HAGH, HAUS2, HCFC1R1, HID1, HMGXB3, HYCC1, HYI, IL1B, IL1R1, IL1RN, IL6, INMT, INO80, INSRR, IQGAP2, IRAG1, ITGA3, ITGB1, ITGB4, ITPKA, JMJD7-PLA2G4B, JPH2, KCNJ15, KLF6, KLHDC10, LLGL2, LOXL2, LPAR1, LRRC57, LTK, MAGI1, MAP4K4, MB21D2, MCMDC2, MGP, MICAL2, MIF4GD, MKLN1, MUSK, MYEF2, NDUFAF1, NHERF2, NKX2-6, NKX3-1, NMI, NOG, NOMO1, NRG1, NRP1, NTRK1, PAMR1, PCBD2, PCYOX1L, PDE7A, PDE8B, PDGFC, PDGFRB, PDPK1, PHLDB2, PITX1, PKD1, PKIG, PLAU, PLBD1, PLCD3, PLCXD2, PLEKHM1, PPP1R2, PRSS21, PSD3, PSD4, PTPRF, PTPRO, PTPRT, QRICH2, R3HCC1, RASA1, RBM22, RCAN2, RERG, RFX8, RHBDF2, RHNO1, RIT1, RND3, RNF149, RPS14, RTF1, RUNX2, SAMD3, SDR42E1, SERINC3, SERP2, SGCA, SH2D2A, SH2D4A, SLC16A5, SLC20A1, SLC25A39, SLC27A6, SLC2A1, SLC6A7, SLC6A9, SMIM3, SMKR1, SNAP23, SNED1, SPAG9, SPATA20, SPATA4, SPOP, SPTBN5, ST3GAL3, STARD9, STC1, SUPT3H, SVEP1, SYNGR3, SYNPO, SYNPO2L, SYT11, TAGLN2, TBC1D23, TBC1D8, TGFBI, TIGD6, TMCO4, TMEM100, TMEM200A, TMEM209, TMEM41B, TMEM44, TMEM45A, TMEM92, TNFAIP6, TNFRSF10A, TNFRSF10C, TNIP1, TOX2, TP63, TPK1, TPRG1, TRIM25, TRIM55, TSC22D1, TSPAN9, TTBK2, TULP3, TXNDC15, UBE2H, USP14, USP47, VCL, VCPIP1, VEGFC, VPS39, VWA5B1, WDR41, XYLT2, YES1, ZC3H12A, ZFP36L1, ZNF598, ZNG1B, ZYX

Column: jciinsight-9-166611-s222.xlsx-Table_S3_4-Table_S3_4_Super-enhancer_Epgn1
Genes (1283): A2M, AAAS, AAMP, AAR2, AARS2, ABCA13, ABCA5, ABCB5, ABCB6, ABCB9, ABCF1, ABCG5, ABHD10, ABHD6, ACAA1, ACACB, ACBD3, ACO2, ACOT12, ACOT8, ACOX2, ACSBG1, ACSL1, ACSL3, ACSM5, ACSS1, ACTBL2, ACTN2, ACTR8, ACVR1B, ADA, ADAM10, ADAM11, ADAM23, ADAMTS16, ADAMTS9, ADCY2, ADIPOR1, ADISSP, ADM, ADO, ADRA2B, ADSL, AEBP1, AFF3, AGAP3, AGPS, AIRIM, AKAP7, AKIRIN1, ALG11, ALG1L2, ALG6, ALG8, ALK, ALKBH2, AMOTL1, ANKRD23, ANKRD28, ANKRD39, ANKRD44, ANKRD52, ANKRD54, ANO1, ANXA13, AP1B1, AP5B1, APLP1, APOBEC3D, APOC1, APOD, APOE, APOO, APPL1, AQP11, ARAP3, ARF3, ARF4, ARFGAP3, ARFGEF2, ARHGAP15, ARHGAP24, ARHGEF11, ARHGEF19, ARHGEF26, ARHGEF37, ARIH2, ARL16, ARL5A, ARL8A, ARL8B, ARNT2, ASAH1, ASCC2, ASH2L, ASRGL1, ASXL2, ATG3, ATG9B, ATP10B, ATP13A5, ATP1A1, ATP6V0A2, ATP6V0B, ATP6V1C1, ATP6V1C2, ATP6V1E1, ATP6V1E2, ATP6V1H, ATP7B, ATP8B2, ATRN, ATXN7, AZI2, B4GALT5, BAALC, BAMBI, BAP1, BCAN, BCAS1, BCAS3, BCAS4, BCL2A1, BCL2L13, BCL7A, BCS1L, BECN1, BEND3, BEST1, BHLHE41, BIK, BIN3, BMP6, BPNT1, BRD10, BRSK2, BSN, BTD, BTG2, BTN2A2, C17orf58, C1orf115, C1orf122, C1orf21, C1orf74, C2orf72, C3orf62, C3orf70, CABLES1, CACHD1, CACNA1D, CACNB4, CAD, CADM4, CALM3, CAPG, CAPN5, CARD14, CASP10, CASP8, CASQ2, CATSPERB, CBX2, CBX3, CBX8, CCDC43, CCDC51, CCDC71, CCDC8, CCDC86, CCN5, CCNT1, CCP110, CD200, CD59, CD63, CD74, CD83, CDC25A, CDC45, CDH1, CDH3, CDK18, CDK2, CDK2AP1, CDK8, CDPF1, CEACAM1, CEBPZ, CECR2, CELSR2, CENPB, CERK, CFAP20DC, CFAP90, CGREF1, CHCHD6, CHEK2, CHRM1, CHRNA5, CHRNA6, CHRNB2, CHST10, CIAO1, CIB2, CIITA, CLASP1, CLCC1, CLDN1, CLIP3, CLN6, CLP1, CLTCL1, CMC1, CMTM6, CMTM7, CNNM3, CNNM4, CNOT10, CNPY2, CNPY3, COA3, COA6, COL2A1, COL4A1, COL4A2, COMMD4, COMMD9, COPS7B, COPS8, COX17, COX5B, CPQ, CPSF3, CRIPT, CRKL, CRLF1, CRMP1, CRTAP, CRTC1, CRYL1, CS, CSNK1E, CSPG4, CST1, CST2, CSTB, CSTF1, CTCFL, CTDSPL, CTHRC1, CTNNB1, CTNNBL1, CTR9, CTSA, CTSH, CTU2, CX3CL1, CYCS, CYP27A1, CYP2U1, CYTH3, CYTL1, DAAM2, DAB2, DAG1, DCP1A, DCSTAMP, DCT, DDI2, DDX17, DDX23, DDX25, DDX27, DDX43, DDX55, DDX56, DDX59, DEPDC1B, DEPDC5, DESI1, DGAT2, DGCR6, DGCR6L, DHFR, DHX30, DHX34, DHX9, DIRAS1, DLK2, DLL3, DMC1, DMKN, DMTN, DNAH6, DNAJC11, DNALI1, DOCK10, DOCK7, DOK5, DONSON, DPH2, DPYSL5, DRG1, DSN1, DSP, DSTYK, DTX4, DUS1L, DUS3L, DUSP4, DYDC2, DYNC1LI1, DYNLL2, E2F6, EAF1, EDEM1, EDEM3, EED, EEF1B2, EFCAB7, EFNA1, EHBP1, EHHADH, EIF3L, EIF4B, EIF4ENIF1, EIF5A2, EIF5AL1, ELOVL7, EMP2, EN2, ENAH, ENDOD1, ENPP3, ENTHD1, EOMES, ERBB3, ERCC3, ESPNL, ETS1, ETV3, ETV4, ETV5, ETV7, EWSR1, EXOSC7, EXTL1, EYA2, FAH, FAHD2A, FAHD2B, FAM124A, FAM180B, FAM221A, FAM222A, FAM50B, FAM53B, FAM76B, FAM78B, FAM8A1, FARP1, FASTKD3, FASTKD4, FASTKD5, FBXO28, FBXO45, FBXO7, FCGR2A, FCGR2B, FCRLA, FEN1, FHDC1, FIRRM, FITM2, FKBP11, FMN1, FNBP1L, FNTB, FOXD3, FOXN2, FRMD4B, FSTL4, FTH1, FXYD3, FYCO1, GAB2, GAPDHS, GASK1A, GCAT, GCK, GCLM, GCNT2, GDF11, GDF15, GEMIN6, GEN1, GFOD1, GFRA3, GGA1, GIPC3, GJA3, GLDC, GLT8D1, GLYCTK, GM2A, GMPR, GNAO1, GNAS, GNG7, GNL2, GNL3, GNPDA1, GOLGA4, GP5, GPATCH3, GPATCH4, GPD1L, GPM6B, GPN2, GPNMB, GPR137B, GPR153, GPR155, GPR18, GPR19, GPR3, GPR55, GPRC5B, GRAMD4, GREB1, GRM5, GSDMD, GSN, GSTM1, GSTM2, GSTM4, GTF3C2, GTPBP1, GTPBP8, GYPC, H1-1, H2AC4, H2AC8, H2BC3, H3C1, H3C3, H3C8, H4C4, H4C9, HACL1, HADH, HADHB, HAUS5, HDAC4, HEATR1, HEATR5B, HES6, HEXA, HEXIM1, HFE, HHAT, HIC2, HIGD1A, HIRA, HLTF, HMCES, HMCN1, HMG20B, HMGB1, HMGN2, HNRNPA3, HOXA4, HOXB13, HOXC10, HPDL, HPS4, HSD17B1, HSD17B6, HSPA2, HSPA6, HSPD1, HSPE1, HVCN1, HYCC2, HYKK, IARS2, ICMT, IDH3A, IDH3B, IFT81, IFT88, IFTAP, IGHMBP2, IGSF3, IGSF8, IGSF9, IKZF4, IL12RB2, IL16, IL17D, IL17RD, IL6R, ILKAP, IMMT, IMPDH2, INCENP, ING1, INPP4B, INTS3, INTS4, IPO13, IPO9, IRF2, IRF4, IRS2, IRX6, ITGA7, ITGA9, ITGB1BP1, ITGB8, ITIH3, ITLN2, ITPK1, ITPKB, ITPR1, IVNS1ABP, IWS1, JAG1, JARID2, JAZF1, JMJD4, KANK1, KANSL3, KAT2B, KCNA2, KCNAB2, KCNC4, KCNG1, KCNG3, KCNIP3, KCNJ10, KCNK13, KCNK15, KCNN1, KCNQ3, KCNS1, KCNS3, KCTD14, KCTD19, KCTD20, KCTD6, KDELR3, KDM4D, KHK, KHSRP, KIAA0930, KIAA1143, KIAA1549L, KICS2, KIF3A, KIF3C, KIRREL2, KIT, KLC3, KLF15, KLHDC8A, KLHDC8B, KLHL21, KLHL22, KNOP1, KRABD1, KRTCAP2, L3MBTL2, LAD1, LAMA2, LAPTM4B, LARS2, LATS2, LCP2, LDLRAD3, LEF1, LEMD3, LGALSL, LGI3, LHFPL3, LIMD1, LIMK2, LINGO1, LIPE, LIPT2, LMTK1, LPAR6, LRFN1, LRGUK, LRRC28, LRRC45, LRRC58, LYAR, LYL1, LYPD5, LYRM4, LYST, LZIC, MAD2L1BP, MAFF, MAK, MAL, MAN2B1, MANBAL, MAP2K6, MAP3K11, MAP3K13, MAP3K6, MAP4K1, MAP4K2, MAPK1, MAPT, MARK1, MARS2, MAT1A, MATN2, MCAT, MCM2, MCM4, MCUR1, MDM4, MED15, MED26, MEF2C, METTL18, MEX3A, MEX3B, MFSD12, MGAT5B, MIB2, MICAL3, MIER3, MIMS2, MIPEP, MITF, MLANA, MLH1, MLNR, MMACHC, MMEL1, MMP15, MMP8, MMP9, MOCS1, MOCS3, MOGAT1, MOXD1, MPND, MPP2, MPZ, MRPL12, MRPL2, MRPL23, MRPL35, MRPL37, MRPL40, MRPL44, MRPS16, MRPS25, MRPS26, MRPS5, MRPS9, MSH6, MSI2, MTCL2, MTFP1, MTFR1L, MTHFD1, MTIF2, MTMR4, MTR, MTRR, MTUS1, MTX2, MUC5B, MYB, MYC, MYL9, MYO10, MYO1G, MYO5A, MYOZ3, MYSM1, NAALADL1, NARS2, NAT10, NAV2, NCCRP1, NCK2, NDUFA10, NDUFAF3, NDUFB3, NDUFB9, NDUFC2, NDUFS2, NDUFS3, NEB, NEDD4L, NEDD9, NEFH, NEIL1, NEK4, NELFCD, NELL1, NEU3, NFATC2, NFIX, NFKBIE, NHLRC1, NHSL1, NIN, NISCH, NKAIN1, NKPD1, NKTR, NKX2-5, NME6, NMRK2, NOL10, NOL11, NOL12, NOL9, NOP56, NOS3, NOX4, NPHP4, NPL, NPM2, NPPC, NPR1, NR2E1, NR4A1, NRP2, NRROS, NRTN, NSG1, NT5DC2, NUCLEOLIN, NUDC, NUP153, NUP50, NVL, OBSL1, OCA2, OMA1, ONECUT1, ONECUT2, OPA1, OSBPL10, OSER1, OSTM1, OTX1, OXNAD1, P2RY1, P4HA1, PA2G4, PABPC1L, PACSIN2, PACSIN3, PAFAH1B3, PAIP2, PAK1IP1, PANK4, PAPSS1, PARP1, PARVA, PATZ1, PAX3, PAXIP1, PBRM1, PCDH1, PCDH12, PCDHGA10, PCDHGB4, PCYT1B, PDCL3, PDE12, PDE3A, PDE6D, PDHB, PDIA6, PDK3, PDXP, PEAK1, PELI1, PES1, PEX10, PEX26, PFDN4, PFKFB4, PFKM, PGAP1, PGM1, PHACTR1, PHF13, PHF5A, PHF7, PHGDH, PHLDA3, PI4KA, PIK3C2B, PIK3CD, PKD1L1, PKLR, PKNOX2, PKP1, PLA1A, PLA2G6, PLA2G7, PLA2R1, PLB1, PLCD1, PLCD4, PLEKHG3, PLGRKT, PLLP, PLSCR1, PLTP, PLXNA1, PLXNB1, PMEL, PMP2, PMS2, PNKD, PNO1, PODXL2, POLA1, POLB, POLD3, POLDIP3, POLH, POLM, POLR1A, POLR1C, POLR2F, POLR3H, POMGNT2, POU3F1, PPARGC1B, PPFIA1, PPIL2, PPM1D, PPM1F, PPM1H, PPP1R12B, PPP1R37, PPP3R1, PRAC2, PRDM10, PRDX4, PREB, PRELP, PRIM1, PRKAG1, PRKAR1A, PRKAR2A, PRKCD, PRKD3, PRMT3, PRMT7, PRODH, PRP4K, PRPF19, PRPF40A, PRR14L, PSAP, PSEN2, PSMC4, PSME3, PSME4, PSPC1, PTCD3, PTCRA, PTGIS, PTK7, PTP4A1, PTPN1, PTTG1IP, PWP2, PXDC1, PYGB, QPCT, QRICH1, RAB15, RAB17, RAB1A, RAB20, RAB38, RAB3A, RAB3GAP2, RAB5B, RAB7A, RAD18, RAE1, RAMP2, RANBP1, RANBP10, RANBP17, RAP2B, RAPGEF3, RAPGEF5, RASGEF1C, RASGRF1, RASSF3, RBBP5, RBL1, RBM15, RBM38, RBM45, RBMXL1, RBP7, RBX1, RCN2, RDX, REEP2, RFC3, RFC4, RFPL2, RFT1, RFTN2, RGMA, RHBDD3, RHBDL3, RHOA, RHOQ, RIMS4, RINT1, RIOK1, RLN1, RNASET2, RNF114, RNF13, RNF144B, RNF175, RNF182, RNF185, RNF19A, RNF2, RNF207, RNF220, RNPEP, ROCK2, ROPN1B, RPL14, RPL22, RPL31, RPLP2, RPP14, RPS27A, RPS6KA5, RRM2, RRP1, RRP1B, RRP7A, RTCB, RTP4, RUNX3, RXRG, RYR2, S100A1, S100A13, SAC3D1, SACM1L, SAFB, SAMM50, SART1, SAT1, SCAMP5, SCAND1, SCARF2, SCG3, SCLY, SCML4, SCN8A, SCUBE2, SDC3, SDE2, SDF2L1, SEC22C, SEMA4A, SEMA4C, SEMA5A, SEMA6A, SERINC5, SERTAD2, SERTAD4, SESN3, SETD5, SETD6, SETDB2, SETMAR, SF1, SF3A1, SF3A3, SF3B2, SFMBT1, SFTPC, SGIP1, SGK1, SGSM3, SHE, SHISA2, SHISA4, SIRAL2, SKIC8, SLAMF1, SLAMF7, SLAMF9, SLC12A1, SLC13A3, SLC16A10, SLC18B1, SLC19A2, SLC1A4, SLC24A4, SLC24A5, SLC25A17, SLC25A20, SLC25A33, SLC25A4, SLC26A6, SLC27A1, SLC27A3, SLC30A10, SLC30A2, SLC35B2, SLC35B4, SLC3A2, SLC43A1, SLC45A3, SLC4A3, SLC5A4, SLC5A6, SLC67A2, SLC7A4, SLC7A5, SLC7A6, SLC9C1, SLCO3A1, SLMAP, SMARCC1, SMIM45, SNAI2, SNAP29, SNAP47, SNPH, SNRK, SNRNP35, SNRPB, SNRPE, SNX10, SNX30, SNX32, SOWAHA, SOX10, SOX13, SOX6, SP8, SPACA3, SPATA13, SPATA25, SPCS1, SPRED2, SPRR2D, SRRD, SRRM1, SRSF7, SRXN1, SS18L2, SSR1, SSR2, SSUH2, ST13, ST3GAL5, ST6GAL1, ST6GALNAC1, ST6GALNAC2, ST7, STARD7, STK35, STK4, STMN1, STON1, STOX2, STRADB, STT3B, STX7, SUCLG1, SUMF1, SWT1, SYN3, SYPL2, SYS1, SYT14, TAF6L, TAMALIN, TANGO2, TARBP2, TAX1BP1, TBC1D14, TBC1D16, TBC1D20, TBC1D7, TBKBP1, TBX2, TCEANC2, TCF20, TCTA, TESK2, TFAP2A, TFCP2, TFIP11, TFRC, TGDS, TGFBRAP1, TGIF2, THAP7, THEM6, THOC5, THOC7, THUMPD2, THUMPD3, TIGD4, TIMM10, TIMM17A, TIMM50, TKT, TLE2, TLE6, TM4SF18, TM7SF3, TMA7, TMCC2, TMED3, TMEM138, TMEM145, TMEM151A, TMEM161B, TMEM170B, TMEM183A, TMEM198, TMEM201, TMEM26, TMEM9, TMEM98, TMF1, TMOD2, TMPPE, TNFAIP3, TNFRSF10D, TNFRSF14, TNIK, TNRC6B, TNS1, TOLLIP, TOMM20, TOMM22, TOMM7, TOP3B, TP53BP2, TP53RK, TPBGL, TPCN2, TRA2A, TRAK2, TRIB2, TRIM2, TRIM51G, TRIM63, TRIM9, TRMT1, TRMT2A, TRMU, TRPM8, TRPV4, TSN, TSPAN10, TSPAN14, TSPO, TTC38, TTLL12, TTLL4, TUBB2A, TUBB4A, TULP4, TXNDC5, TXNRD2, TYR, TYW2, UBA3, UBAP2L, UBE2L3, UBE2O, UBE2V1, UBL3, UCN2, ULK3, UNC13A, UNG, UPP1, UQCC5, UQCR10, UQCRC1, USF2, USP19, USP32, USP37, USP39, USP4, UXS1, VAMP8, VANGL2, VAPB, VARS2, VPS16, VPS37B, WDFY1, WDR12, WDR4, WDR43, WDR6, WDR72, WDR82, WDR91, WFDC2, WFS1, WIPI1, WNK4, WRNIP1, WTIP, XKR8, XPNPEP3, XPO1, XPO4, XPO5, XRCC6, YPEL4, YRDC, YWHAB, YWHAH, ZC3H10, ZC3H12C, ZC3H4, ZC3H7A, ZCCHC17, ZDHHC20, ZDHHC3, ZDHHC8, ZEB2, ZFP64, ZFYVE16, ZMYND8, ZNF136, ZNF197, ZNF2, ZNF235, ZNF284, ZNF335, ZNF343, ZNF366, ZNF503, ZNF513, ZNF572, ZNF589, ZNF593, ZNF622, ZNF641, ZNF648, ZNF697, ZNF703, ZNF704, ZNF77, ZNF792, ZNF853, ZNF860, ZNF878, ZNG1A
